Paper: PMC5814181
Gene lists read by software from the paper's tables and supplementary files (Rummagene). Names were converted to human gene symbols, whatever the organism studied; row order is not kept.

Column: oncotarget-09-5876.nxml--Gene
Caption: Our findings from qPCR analysis demonstrated that BAY **1**  Down-regulation of NF-κB signaling pathway in acidic bile with BAY 11-7082 treated normal human hypopharyngeal cellsRAF1RELRELARELBRHOARIPK1STAT1TBK1TICAM1TICAM2TIMP1TLR1TLR2TLR3TLR4TLR6TLR9TNFTNFAIP3TNFRSF10ATNFRSF10BTNFRSF1ATNFSF10TNFSF14TRADDTRAF2TRAF3TRAF6
Genes (28): AGT, AKT1, ATF1, BCL10, BCL2A1, BCL2L1, BCL3, BIRC2, BIRC3, CARD11, CASP1, CASP8, CCL2, CCL5, CD27, CD40, CFLAR, CHUK, CSF1, CSF2, CSF3, EGFR, EGR1, ELK1, F2R, FADD, FASLG, FOS

Column: oncotarget-09-5876.nxml--Gene_1
Genes (28): CXCL8, HMOX1, ICAM1, IFNA1, IFNG, IKBKB, IKBKE, IKBKG, IL10, IL1A, IL1B, IL1R1, IRAK1, IRAK2, IRF1, JUN, LTA, LTBR, MALT1, MAP3K1, MYD88, NFKB1, NFKB2, NFKBIA, NFKBIB, NFKBIE, NOD1, PSIP1

Column: oncotarget-09-5876.nxml--Gene_2
Genes (28): RAF1, REL, RELA, RELB, RHOA, RIPK1, STAT1, TBK1, TICAM1, TICAM2, TIMP1, TLR1, TLR2, TLR3, TLR4, TLR6, TLR9, TNF, TNFAIP3, TNFRSF10A, TNFRSF10B, TNFRSF1A, TNFSF10, TNFSF14, TRADD, TRAF2, TRAF3, TRAF6
